Paper: PMC2849161
Source: Rummagene, which extracts columns of genes from supplementary tables. Genes are given as human symbols even where the study used another organism, and not in the table's order.

Column: v1.xml-Table-Cell_Surface_Protein
Genes (7): APLP2 APLP1 PRNP CDC50B CDC50A SPRN APP
